Source: Rummagene, which extracts columns of genes from supplementary tables. Genes are given as human symbols even where the study used another organism, and not in the table's order.

Genes (7): CD4, CD44, IL17A, PTPRC, RUNX1, RUNX3, TBX21
Column: DataSheet_1.docx-0-Antigen
Caption: genes were designed by Benchling and synthesized from IDT (Integrated DNA Technologies, Inc.) ( **Supplementary Table 3**)  Sequences of sgRNAs and detection primers  Click here for additional data file

Genes (15): CCR10, CCR4, CCR7, CD4, CXCR3, CXCR5, GATA3, IL13, IL17A, IL4, IL5, IL9, MSC, TRERF1, TWIST1
Column: DataSheet_1.docx-1-Antigen

Paper: PMC9289370
